Source: Rummagene, which extracts columns of genes from supplementary tables. Genes are given as human symbols even where the study used another organism, and not in the table's order.

Genes (6): WT1 SOX9 PLIN2 ERG PDX1 UCN3
Column: v1.xml-Table_1-Antibody

Paper: PMC10066829
